Paper: PMC7082632
Source: Rummagene, which extracts columns of genes from supplementary tables. Genes are given as human symbols even where the study used another organism, and not in the table's order.

Column: mmc2.xlsx-Sheet1-Symbol
Caption: 230 genes that were significantly differentially expressed between AS602801-treated and control cells (FDR< 0.05) (**Supplementary Table S1**)  Supplementary table S1
Genes (230): ACVR1B ALKBH2 AR BAD BAIAP3 BDNF BID BMP2 BMP7 BMP8A BMPR1B BRCA1 BRCA2 BRIP1 CACNA1G CACNA1H CACNA2D1 CACNA2D4 CACNG4 CACNG6 CAPN2 CASP9 CCNA2 CCNB1 CCND1 CCNE1 CCNE2 CDC25A CDC25B CDC25C CDC6 CDC7 CDK2 CDK6 CDKN1A CDKN1B CDKN1C CDKN2B CDKN2C CHEK1 CHEK2 COL11A1 COL1A2 COL4A4 COL5A1 CREB3L4 CREB5 CYLD DDB2 DDIT3 DDIT4 DLL4 DNMT1 DTX1 DTX3 DUSP10 DUSP2 DUSP5 E2F1 EFNA1 EFNA5 EGF EPHA2 EPOR ETS2 ETV1 ETV7 FANCA FANCB FANCG FANCL FAS FEN1 FGF13 FGF19 FGF2 FGF21 FGF23 FGF8 FGFR2 FGFR3 FLNA FLNC FOS FST FUBP1 FZD7 GADD45A GADD45B GADD45G GDF6 GLI3 GNG12 GNG7 H2AX H3-3A H3C10 H3C2 HDAC11 HDAC2 HDAC5 HELLS HES5 HMGA2 HSPA1A HSPA6 HSPB1 ID1 ID2 ID4 IFNA17 IFNA7 IFNG IGF1 IGF1R IGFBP3 IL13RA2 IL15 IL19 IL3RA IL5RA IL6R IRAK2 IRAK3 ITGA3 ITGA8 JAK1 JUN KITLG KLF4 LAMB3 LEFTY2 LIF LRP2 LTBP1 MAP2K6 MAP3K14 MAPK3 MAPK8IP1 MCM2 MCM4 MCM5 MCM7 MDC1 MDM2 MGMT MMP3 MSH6 MYB MYC NASP NGFR NOG NOS3 NOTCH1 NPM1 NR4A3 NTHL1 NUPR1 PCNA PDGFA PDGFD PDGFRB PGF PHF6 PIK3R1 PIK3R3 PIM1 PKMYT1 PLA2G4E PLCB4 PLCG2 POLB POLD1 POLD4 POLE2 PPARG PPP2CB PPP3CC PRKCB PRKDC PRL PRMT8 PTCH1 PTTG2 RAC2 RAD51 RASGRF2 RASGRP1 RELN RFC3 RFC4 RIN1 SETBP1 SHC2 SKP2 SMAD3 SMAD9 SMC1A SOCS1 SOCS2 SOST SPRY1 SRSF2 STMN1 SUV39H2 TFDP1 THBS4 TLR2 TLR4 TMPRSS2 TNF TNN TPO TSC1 TSLP TSPAN7 TTK UBE2T UTY VEGFA VEGFD WEE1 WIF1 WNT10B WNT2 WNT4 WNT5A WNT7B WT1

Column: mmc3.xlsx-Sheet1-Symbol
Caption: expressed between control cells and cells treated with the combination of AS602801 and ENZ (**Supplementary Table S2**)  Supplementary table S2
Genes (326): ACVR1B ACVR1C AKT3 ALK ANGPT1 AR BAIAP3 BCL2A1 BDNF BIRC3 BIRC7 BMP2 BMP5 BMP7 BMP8A BMPR1B BRCA1 BRCA2 BRIP1 CACNA1H CACNA2D1 CACNA2D4 CACNG4 CACNG6 CALML5 CAPN2 CARD11 CCNA1 CCNA2 CCNB1 CCND1 CCND2 CCNE2 CD14 CD19 CD40 CDC14A CDC14B CDC25A CDC25B CDC25C CDC6 CDC7 CDK2 CDK6 CDKN1A CDKN1C CDKN2B CDKN2C CHEK1 CHEK2 COL11A1 COL27A1 COL4A3 COL4A4 COL5A1 COL5A2 COMP CREB3L1 CREB3L4 CREB5 CRLF2 CSF2 CSF3 CYLD DDIT3 DDIT4 DKK4 DLL4 DNMT1 DTX1 DTX3 DUSP10 DUSP2 DUSP5 E2F1 EFNA1 EFNA5 EGF EPHA2 EPO EPOR ETS2 ETV1 ETV4 ETV7 FANCA FANCB FANCG FANCL FAS FBXW7 FEN1 FGF1 FGF10 FGF13 FGF14 FGF16 FGF17 FGF19 FGF2 FGF21 FGF22 FGF23 FGF3 FGF6 FGF7 FGFR1 FGFR2 FLNA FLT1 FOS FOXL2 FST FUBP1 FZD7 GADD45A GADD45B GADD45G GATA2 GATA3 GDF6 GHR GNG12 GZMB H2AX H3-3A H3C10 H3C2 H3C8 HDAC2 HDAC5 HELLS HES5 HGF HMGA2 HOXA11 HOXA9 HSPA1A HSPA6 HSPB1 IBSP ID1 ID2 ID4 IFNA17 IFNG IGF1R IGFBP3 IKBKB IL12A IL12B IL13 IL13RA2 IL15 IL19 IL1B IL23R IL24 IL2RA IL2RB IL5RA IL6R IL7 IL7R INHBA INHBB IRAK2 IRAK3 ITGA3 ITGA7 ITGA8 ITGB3 ITGB6 JAG2 JAK1 JUN KIT KITLG KLF4 LAMA1 LAMB3 LEFTY1 LEFTY2 LEPR LIF LRP2 LTBP1 MAML2 MAP2K6 MAP3K13 MAP3K14 MAPK10 MAPK8IP1 MCM2 MCM4 MCM5 MCM7 MDC1 MDM2 MGMT MPL MSH6 MYB MYC NASP NFE2L2 NFKBIZ NGF NGFR NODAL NOG NOS3 NOTCH1 NPM1 NR4A3 NTHL1 NTRK2 NUPR1 PAK5 PAX5 PCNA PDGFA PDGFC PDGFD PDGFRA PDGFRB PGF PHF6 PIK3R1 PIK3R3 PIK3R5 PIM1 PITX2 PKMYT1 PLA2G10 PLA2G3 PLA2G4A PLA2G4C PLA2G5 PLAT PLAU PLCG2 PML POLB POLD1 POLD4 POLE2 PPARG PPP3CA PPP3CC PPP3R2 PRKACG PRKCB PRKDC PRKX PRL PRLR PRMT8 PTCH1 PTTG2 RAC2 RAD51 RASAL1 RASGRF2 RASGRP1 RASGRP2 RELN RFC3 RFC4 RIN1 RPA3 RUNX1T1 RXRG SETBP1 SFRP2 SGK2 SHC2 SHC3 SHC4 SIX1 SKP2 SMAD3 SMAD9 SMC1A SOCS1 SOCS2 SOST SOX17 SPP1 SRSF2 STMN1 SUV39H2 TCF3 TFDP1 TGFB3 THBS4 TIAM1 TLR2 TLR4 TMPRSS2 TNC TNF TNFRSF10B TNN TNR TPO TSC1 TSLP TSPAN7 TTK UBE2T VEGFA VEGFD WEE1 WIF1 WNT10B WNT16 WNT2 WNT2B WNT4 WNT5A WNT5B WNT7B WT1 ZC3H14
